Paper: PMC7402055
Source: Rummagene, which extracts columns of genes from supplementary tables. Genes are given as human symbols even where the study used another organism, and not in the table's order.

Column: 91769-2020.07.30.20165241-4.xlsx-UP-Unnamed_0
Caption: in the high viral cases and 5710 genes higher in the low viral cases (**Supplemental Data 3**)
Genes (332): ABCA6, ABCF1, ABI3BP, ACTN4, ADAR, ADH1B, AKAP9, ANGPTL1, ANKRD1, ANO6, ANXA2, ANXA3, AOC3, AP2M1, APOL1, APOL6, AQP1, ARHGAP12, ARHGAP29, ATAD1, ATL1, ATP5PD, ATRX, B2M, BDP1, BOD1L1, BST2, BTNL9, C1GALT1C1, C1R, C1RL, C1S, C1orf115, C5orf15, CALCRL, CALD1, CARMIL1, CAST, CAV1, CAV2, CCDC102B, CCDC50, CCDC82, CCL21, CDC27, CDC5L, CEP290, CEP350, CFL1, CFL2, CHMP5, CHRDL1, CKAP5, CLEC2B, CLIC1, CMPK2, CMTR1, COPB1, CPT1A, CRLS1, CST3, CTNND1, CXCL11, CXCL12, DCAF6, DCN, DDX60, DDX60L, DIAPH2, DKK3, DNAJC1, DNM1L, DOCK9, DST, DTX3L, DUSP6, ECE1, ECSCR, EDN1, EEA1, EFEMP1, EGFL6, EIF2AK2, EMC2, EMC7, EMILIN1, EPB41L2, EPS15, EPSTI1, ERGIC2, ERO1A, EVI5, EZR, F3, FAM114A1, FBLN5, FBN1, FHL1, FIBIN, FILIP1L, FKBP15, FKBP9, FMO2, FSTL1, GBP1, GBP2, GBP4, GBP5, GIMAP4, GIMAP7, GLUD1, GOLIM4, H1-0, H2AC6, HEG1, HERC5, HERC6, HFE, HLA-A, HLA-B, HLA-C, HLA-DRB5, HMGN4, HNRNPD, HSD11B1, IDO1, IFI16, IFI27, IFI35, IFI44, IFI44L, IFI6, IFIH1, IFIT1, IFIT2, IFIT3, IFIT5, IFITM1, IFITM3, IGF2, IGFBP3, IGFBP7, IL15RA, IRF7, ISG15, ITGA1, ITGA6, ITM2B, JAK2, JCAD, KANK2, KLF4, KLF6, KMT2E, KPNB1, LAMA2, LAMA4, LAMB1, LAMC1, LAP3, LARP7, LEPROT, LGALS1, LGALS3BP, LMO7, LRCH2, LY6E, MAP4, MCM3, MEF2A, MFN1, MRPL39, MT2A, MX1, MX2, MYCBP2, MYH10, MYL12A, MYL12B, MYL6, MYOF, NASP, NCSTN, NEDD9, NEMF, NEXN, NFE2L1, NFIB, NHERF2, NKD2, NMI, NOSTRIN, NR2F2, NRDC, NRP1, NSMCE4A, NT5C3A, NUB1, OAS1, OAS2, OAS3, OLFML1, OPTN, OSBPL9, OSMR, OTULINL, PARP12, PARP14, PARP9, PATL1, PDAP1, PDGFRA, PECAM1, PHF11, PHF14, PIK3C2A, PIK3R1, PLA2G2A, PLAC8, PLBD2, PLEKHH2, PLP2, PLPP1, PLS3, PLSCR1, PMP22, PNPT1, PODXL, POGLUT3, PON2, PPFIBP1, PRG4, PRKAA1, PRRC2C, PSIP1, PSMA3, PSMA4, PSMB8, PSMD1, PSME1, PSME2, PTPRA, PTPRB, PTPRM, PTPRS, RAB12, RAB8A, RAD50, RASSF8, RGCC, RIGI, RIN2, RNF19A, RNF213, ROCK2, RPAP3, RSAD2, S100A10, S1PR1, SAMD9, SAMD9L, SAMHD1, SCEL, SEPTIN10, SEPTIN11, SERPING1, SGCB, SGCE, SH3D19, SHISA5, SKIC3, SLC30A9, SLF2, SLFN5, SLK, SLTM, SNX6, SORT1, SP110, SPARCL1, SPATS2L, SRRM1, SRSF11, STAG1, STAT1, STAT2, STX12, TACC1, TACSTD2, TAGLN2, TAP1, TBX4, TCEAL4, TGFBR2, TGM2, THOC2, THRAP3, TJP1, TMEM100, TMEM43, TMSB10, TNFSF10, TNFSF13B, TPM3, TPR, TRIM21, TRIM22, TSLIG3A, TUBA1A, TUBA1B, TUBB, TUBB6, TYMP, UACA, UBE2E1, UBE2L6, UBR5, USP18, USP25, UTRN, VCL, VPS13C, VPS54, WARS1, WASHC4, XAF1, XRN1, YEATS2, ZEB1, ZEB2, ZNF160, ZNFX1

Column: 91769-2020.07.30.20165241-3.xlsx-CLUSTER_1_Virus_High-Cluster_1_Virus_High
Caption: in the high viral cases and 5710 genes higher in the low viral cases (**Supplemental Data 3**)
Genes (53): ADAMTS1, ADAR, ADH1B, APOL1, C1R, C1S, C7, CD163, CFH, CRISPLD2, CTSL, DCN, EIF2AK2, FBN1, FKBP5, FLT1, FN1, GBP1, GBP2, GBP4, GBP5, GPX3, IFI44L, IFI6, IFIT3, IRF1, KLF9, LAMA2, LAMB1, LAMC1, MGP, MX1, OAS3, PARP14, PDGFRA, PDK4, PECAM1, PKM, PODXL, PRG4, PRRC2C, RNF213, RSAD2, SAMD9L, SERPING1, SPARC, TGFBR2, TGM2, TMEM100, TNC, VIM, VMP1, WARS1

Column: 91769-2020.07.30.20165241-3.xlsx-CLUSTER_2_Virus_Mixed-Cluster_2_Virus_Mixed
Caption: in the high viral cases and 5710 genes higher in the low viral cases (**Supplemental Data 3**)
Genes (31): AEBP1, APOE, BGN, C1QB, COL1A1, COL1A2, COL3A1, COL4A1, COL4A2, COL5A1, COL6A1, COL6A2, COL6A3, CTSB, CTSD, DYNC1H1, EEF2, FASN, FBLN1, FLNA, HSPG2, IGFBP4, LRP1, LTBP2, MMP14, MMP2, MYH9, PSAP, STAB1, TLN1, VWF
